Paper: PMC11984031
Gene lists read by software from the paper's tables and supplementary files (Rummagene). Names were converted to human gene symbols, whatever the organism studied; row order is not kept.

Column: 12920_2025_Article_2126.nxml-Table_1-Gene
Genes (6): PEX6, PEX1, ACOX1, PEX7, PEX12, PEX5
